Paper: PMC11057357
Gene lists read by software from the paper's tables and supplementary files (Rummagene). Names were converted to human gene symbols, whatever the organism studied; row order is not kept.

Column: NIHMS1041539-supplement-Table_E3.xlsx-Table_E3-Unnamed_0
Genes (455): HIC1 MPP7 TMEM165 TSPAN2 JUN P4HA1 HP CLEC12A MTMR1 DUSP6 CD59 APOL2 CDK14 FOSB RPGR HSD17B7 PCOLCE2 CHI3L1 BEGAIN NFXL1 TRIM27 CEACAM21 FAR2 ARHGEF11 DAPK1 RNF222 ZSCAN18 RELL1 PLD4 SAXO6 DAPP1 LETM2 PRTN3 CD74 TGM3 MANBA DDIT4 DEFA4 NUCB2 CCDC170 ARHGAP24 CDKN2B WDSUB1 EFHC2 ORM2 ZNF85 SLC6A12 TNNI2 DNAJB5 CCP110 UBE2E3 ABTB3 SLC49A3 ZNF281 STXBP5 APOBEC3B TNNT1 TRANK1 SERINC2 CLTCL1 CHPT1 TDRD9 SOAT1 VPS35 ZNF586 AOC1 DOK1 DENND2B ASPRV1 CTNNA1 YEATS2 PDLIM1 ID3 VIPR1 CD14 MPEG1 ZNF776 ZNF701 JADE1 MAT2A NFKBIA ZNF362 NQO2 SGMS1 CD84 NOL3 CNTNAP3 UBA7 PRKDC SCARB1 NTNG2 SESN2 DSE P2RY14 ENTPD2 LYPLA1 ADAMTSL4 GRIK5 CDH2 ALDH2 POLM VSIG10 TJP2 ZDHHC19 SAMD9L F12 PLCL1 SORD XCL1 HPSE BTNL3 GJB2 SCN8A CD68 GRK5 CAMK1D DGLUCY MINDY3 SCLT1 C10orf105 MICAL1 CX3CR1 WDFY2 FRMD4B C3 SAMD3 STK24 HVCN1 GLIS3 CACNB4 MTMR12 TRAFD1 LGALS9 COCH CRISP3 GSN PPBP VEGFA CXorf65 PCGF5 OSBPL6 ARHGEF40 ORM1 POFUT3 HEATR5A IDO1 CXCL1 SPATA6 MAP7 H2BC21 ZNF91 TIGD3 PLSCR1 SYNE2 IL4R PLXNA2 TANC2 SERPINB2 ERGIC1 PDK4 HMGB2 GALC MYOM2 NAAA SLC5A9 UCP2 IL1RAP CLEC5A FAM107B TMCC1 SP140 PACSIN2 IPO8 PGGHG TSHZ3 LAMC1 EGR1 GIMAP4 SLC15A3 KLF4 FBN1 DAAM2 WDFY4 FCAR IRF2BPL PPP1R1B PTPRS ERO1A CDK5R1 PLEC PSIP1 EPHB4 CYP27A1 SEMA4C PDXK CLEC4C LAP3 CFD MPO ATOH8 DHRS12 CCL3 SLC16A14 F5 TRMT6 YBX3 ARHGAP15 SERPINB8 LRP3 OSBPL1A UPB1 GNAT2 DACT1 MAP2K6 SMARCD3 SLC8B1 ARLN GARRE1 TMEM216 LAMP3 ANKRD28 THOC5 SULT1A2 NAV3 PNKD NRG1 KIT TPST1 PROK2 SLC2A1 TLK1 SPAG4 KCNH3 TRIM9 CABIN1 RFX2 TMEM176B LGALS9C NIPSNAP1 FGF13 IGF1R SLC2A4 TAGLN2 CTRL ASPHD2 REEP3 PLAC8 TAF4 PI3 CA4 ISL2 LDHA MAN2A2 METTL9 IL1R2 HLA-DRA TENM1 CAMKK1 AFDN DCTPP1 CDC42EP4 HEXD MAK SPATC1L NECAP1 NSUN7 PHF13 CTSA COL18A1 LPCAT4 DEFA3 MGME1 SIGLEC10 CLEC12B CPT1A CUEDC1 BPI CEP97 RGPD1 LYPD3 NEGR1 FZD1 PBXIP1 MMP8 HOXA1 CCNG2 KDM1B CAST GNG7 PRDM1 PAM CANX KRT23 ZNF845 ERCC1 KREMEN1 MARCKSL1 CYP26B1 EMILIN2 MEF2C GDPD3 LRRN1 DOK4 NTRK1 FKBP5 LILRA3 DNMBP KATNBL1 GADD45G FGD4 KCNJ15 STON2 CSTF2T CLEC7A TTC9 GALNT12 PSRC1 GGT5 IRAK4 LIPN CSF1R MBOAT2 RETREG1 WLS GJB6 MARCKS ZNF766 SCYL3 HS3ST3B1 TSPO ZNF200 GPC4 GSTM4 SEMA3C ST14 TSPEAR MYBPH PRKAR1A MAP1LC3A HDAC7 XBP1 ELANE RHEX CCNJL SAPCD2 RIPK4 WHRN SAP30 ANKRD22 SPINT2 VDR TRPM6 ANKRD13A S100P ATP23 SMCO4 MAPK14 SNAI1 FLVCR1 CXCL2 FUZ EDN1 STIM2 PFKFB2 FKBPL MMP9 NSD3 UBASH3B NBN CCDC149 HEY1 RPAP3 ABHD5 OTULINL SLPI BCL9 PTX3 TPPP ZNF468 CRTC3 CTSG IFNAR2 EFHC1 GPR160 PPTC7 ZNF518B KYNU DGAT2 SGPL1 TBC1D8 RHOB CPAMD8 KBTBD7 RILPL1 CYP4F12 SLK PXDC1 SLC31A1 ITGA2B IDNK TSPAN13 APOBEC3G CEACAM1 RALGPS2 RIGI CERS4 PAPSS2 HSPA5 CDC42EP3 CCDC125 ACP5 AZU1 MNMIP1 B3GNT5 STARD8 SAMD9 ZNF552 FAS CFAP45 CXCL3 SLC26A6 SORT1 SLC26A8 MAN1A1 DYNLT3 TCP11L2 ZBP1 IRAG1 UAP1L1 AMPD3 DAB2IP CNTNAP3B SYTL3 PRDM5 OAS1 CTSH PRDM8 NLRP3 RAB3A PRICKLE1 JUP HMGN2 KLF6 TMEM176A PCSK5 CRACR2B NUDT16 FKBP15 ENPP2 NUAK2 ACOT11 HMOX1 KLHDC8B PPIF ARG1

Column: NIHMS1041539-supplement-Table_E1.xlsx-Table_E1-Unnamed_1
Genes (101): RBBP5 BRD4 HOMEZ LIN9 TLE1 DPF1 BCOR PCF11 GTF2I HDAC3 NCOR2 FOXK1 NIPBL PIAS1 ASH2L FOXK2 FOXC1 FBRS FUBP1 WIZ TLE3 KIF23 RBM27 EHMT2 SLU7 MSH6 RCOR1 TRPS1 PPIL2 KDM6A GPKOW ARNT ZHX3 CPSF7 QSER1 SNW1 ATN1 NACC1 NFIA ZBTB9 PRCC RCOR3 EHMT1 MAML1 RAI1 ZMYM2 KMT2D MEF2D ZHX2 DCAF7 SIX4 CCNT1 CUX1 RBM33 SPEN TRIM24 EP400 CIC NCOR1 POGZ SENP6 TLE4 KHSRP FOXP1 WBP11 DIDO1 YAP1 RPRD2 HMGB1 NCOA1 ATF7IP KIF4A SMARCB1 LDB1 DMAP1 SRCAP CHD8 SATB1 ELF2 NCOA3 NCOA2 TCF20 RBM14 SUGP1 GSE1 CHD7 PIAS2 EP300 MTA3 TBL1X ZMYM4 NCOA6 PSPC1 LIN54 KDM1A NFIB BCL9 SATB2 ADNP PRR12 YLPM1

Column: NIHMS1041539-supplement-Table_E6.xlsx-Table_E6-Unnamed_0
Genes (427): MX1 RPAP3 ORAI2 BRD4 HSPA9 ID2 KCNMB3 CERK OLIG1 HK3 NSD3 ASPRV1 SOCS2 EXOC6 SERPINB8 CXCL1 ZC3H13 OLR1 ESYT1 ZNF429 IFITM1 EGLN2 RRM2B CCNG2 MGME1 IFI16 SLPI SMIM26 NUCB1 IFIT5 ORM1 TGM3 CLEC5A SSNA1 STX6 ATOSB MGST1 KATNBL1 APOBEC3A TSPAN2 TZMP1 PGLYRP1 RUBCNL GLMP NKG7 YEATS2 KLRG1 GJB6 STK24 RPIA GSTM3 TIPE2 LMBRD1 COXFA4L3 ATXN1 LYZ CYB5R1 MT2A CXCL6 CD74 RIGI ZNF200 METTL23 SMC4 IDO1 ARRDC4 GTF3C5 ZNF675 TM2D2 FAM110A RSBN1L CDC42EP2 METRNL METTL9 CFAP45 UCHL3 TARS1 IFIT2 TMEM272 PTX3 SNAI1 GRHPR MSC CDC26 TANK SMARCE1 RAC1 HARS1 LILRA3 PRORP RSAD2 MYG1 NDUFA3 RPLP0 FAM3B RSRC1 SEC61B CAMK1D ZNF254 BLOC1S2 DTX3L ERGIC2 NDUFS5 MTF1 JKAMP MAN1A1 RUNX1 CCNJL CYSLTR1 OAS1 UBE3B CEACAM1 KLRB1 TM2D3 PPBP LAMTOR4 IFITM3 TGOLN2 HEATR5A PRKDC HMCES SLC31A1 CD300A POGZ MPZL3 CORO1C ZNF592 GYG1 STN1 ADORA3 ANKRD22 ACSL4 NDRG1 HCAR3 ATP13A3 DNAAF1 MYO9B ZNF281 BEST1 ARFIP1 CHPT1 CXCL8 TBC1D25 LPAR2 SCNM1 SH2D1A BCL10 TACC1 CETN2 FAR2 HP VDAC3 FCER1A HSPA13 RAB9A DPYD OSGIN2 ZNF91 UBE2E3 SMAP1 MAN2A1 CACNB4 STX7 HVCN1 UCP2 TRAFD1 MTHFS PRKRA VPS35 KRT23 THBD ARLN WLS TSC22D1 ATF6 KIZ PF4 CTSD RPL9 EMILIN2 TMEM43 DEFA3 EHD4 CAST G0S2 SPAST CYP27A1 MAP3K8 PDLIM2 ZBP1 STK38 KCNJ15 GSN BET1 H2BC5 LXN PPP4R2 BSCL2 POLR2L RAPGEF6 SP140 TSPO CYRIA RNPEP PGS1 SLC29A1 ZNF586 UBA3 LETM2 ZMYM2 PCM1 TRIM38 VPS8 CAT XKR8 HACD4 IGF1R GNG11 PTOV1 PLEKHO2 CDKN2C PELO RAB11FIP4 SIRT7 SNX17 RAB20 TAGLN2 WBP1 TBC1D1 HPSE TMED10 S100A12 MAPK14 B3GNT5 SULT1A2 UBE2H NR1D2 GAK ELP4 PLSCR1 EOLA1 RNASE3 C1GALT1C1 VSTM1 PRG2 USP47 PAM HMGN2 NDUFA12 GZMB PDIA3 ZNF33A DENND10 CASS4 ZNF561 TMEM273 VIPAS39 MBOAT2 HDGF RMND5A GNLY IRS2 ELOVL5 KLF4 NUAK2 SPP1 MAP3K7 GPR82 P2RY13 AKR1C3 CXCR4 ARHGAP25 CANX SKIL CA2 NFRKB RHOB CD68 OSTC TMEM176A SMAD4 SLC37A3 RIC8A CTSG SYNE2 ANXA3 FES ARHGEF40 SAMD9L BFAR TUFT1 TMLHE POLR3K LGALS9 NUB1 ATP10D RFC2 PLAUR ROCK1 SULF2 PRDM5 XAF1 ALKBH2 PLD3 IFIT1 IFI27L2 TET2 LRRC25 DUSP2 CDC42EP3 ITPRID2 IL4I1 BLZF1 GIMAP4 ROMO1 CFD CTSH ERGIC1 LY96 PI3 GPX4 PPP1R16B CIB1 CHI3L1 CLU TRANK1 ACP5 EMP3 XBP1 CCL5 FAM177A1 CLEC12A CD300LF NAAA RGS10 PLAC8 SVIP NLRP3 JMJD6 ZNF268 MCTP2 MS4A3 NFXL1 ARG1 BRAP IDNK IL18 SLC15A3 IRF2 ACP3 MMP9 SPTSSA SIGLEC10 CD3G RPL36 DHRS9 MANBA PMF1-BGLAP FRMD4B SVIL NDUFB6 NT5C3A FOSL1 SORL1 TGFB1 GNL3L DSE KIAA0040 ZNF684 APOBEC3F DCP2 OSM SESN2 DUSP11 ALDH2 GSTM4 DEFA4 ANXA5 RBKS PARK7 GPR65 WARS1 TPMT DDX50 TNFSF8 ACSL5 FAM234A SCLT1 CEACAM3 STX8 CNOT8 KLF2 GPX1 TREML1 ITPKB H4C3 RFLNB MTF2 MYDGF IFIT3 KDELR2 DGLUCY BTNL8 ERV3-1 TRMT6 CD59 EIF4G1 BEX1 ALOX15 GPR160 PHB1 TWF1 GAPT FCF1 KCMF1 SORD SERPING1 PPCDC CATSPER1 NUCLEOLIN HERPUD1 GBA1 ETFRF1 TMEM176B RPL17-C18orf32 TPP2 TMCC1

Column: NIHMS1041539-supplement-Table_E7.xlsx-Table_E7-Unnamed_0
Genes (529): HCK TXK GNA15 S100B NPL SPHK1 LPCAT2 HLA-DQA2 SUPV3L1 MAP1S PHLDB3 MEFV LTB HSPA1A USP20 DDHD2 VPS37C HP LEF1 LTBR RANGAP1 IL18 LPAR2 PTAFR LAYN ABHD10 LONRF3 EVL PAM THBS1 S100A8 SIRAL2 CREB3L2 CCL7 WWP1 TREM1 CLEC12A ZNF787 RETREG1 ERO1A LIAT1 A4GALT MELTF MGST1 NUDT16 GPATCH2L FAM241A CCR6 SDS CD300LF SNAI3 CLEC4A IL1RAP ANAPC1 SIRPB2 MAP4K3 RBM11 BCAT1 CMTM8 DAB2 NFIL3 AURKA C5orf22 ADAM15 RNASEK HSPA6 N4BP1 MEN1 CDC42EP4 KDM2B PTK2 TMEM106C NUCB2 LRRC23 TAF3 ZNF692 CBR3 PCSK1N CAMK4 CSRNP2 MMP19 NOL9 LMF1 SUSD3 MS4A7 SHARPIN AGTRAP CAPNS1 GSTM1 SNAPC5 TCEA3 SYCE1 IL17RA FES PLEK STAM RUVBL1 DMTN RASD1 CCL20 CDA SCGB3A1 ACAP1 ZSCAN18 LINS1 BATF2 SULT1A1 HOOK2 KIR3DL2 CDC42EP3 OSCAR SEC14L2 ANK1 DDX60L DPAGT1 MTHFR ZEB1 IL13RA1 TUBB3 CDIPT ZNF354B MS4A6A ATAT1 LSR REC8 ZNF32 TNFRSF1A LYL1 LDOC1 NFAM1 ANO9 UTP25 MXI1 CD300LB BEX1 AP1S2 LGALS2 ZNF264 NLRP12 CDC20B PRAM1 GLT1D1 TLE1 RAB13 CD302 CD300E TSHZ2 EMP1 CENPT CEBPA MAGEH1 LILRB2 CD28 HAMP TPM1 UNC93B1 NELL2 GCSH HAVCR2 DEMA1 BEX2 PLIN3 LRRC25 S100P SLC25A1 RACGAP1 SCPEP1 RNASE1 DIPK2A ZSCAN9 EPHB6 CSF3R SH3BP2 KRT17 DROSHA BPI NAPB MTX2 UBASH3A BASP1 WNT10A GPX3 CAPN10 THG1L ZNF552 HIRIP3 ICOS MANBA NAP1L5 GTF2E1 KNOP1 ATXN7L1 TPPP KIR3DL1 TOP3B TMEM204 TMEM192 NT5DC1 FMNL1 ATP23 CD8B PUS3 FHL3 DPP4 KCTD15 GAMT RAB20 CEP164 SH3YL1 RGCC CCDC88C RRM2 SLC25A37 CH25H SLC9B1 SIAH1 PADI4 PRKN DDX47 PLAGL1 MTMR3 DUSP6 CRISPLD2 SETX FAM228B WLS VMO1 HES1 MAPRE3 SKAP2 AK5 RIPK3 PDPK1 SLC31A2 DNAJB11 RASGRP4 DMXL2 ZNF576 RAD51C TPRA1 TASL DEFB1 IFI30 SMOX DUSP28 KIR2DL4 MAL ABLIM1 TMEM69 MNDA UBE2Q2 QNG1 GAB2 CSTA MT1G HMOX1 SH2D1B LIN7A ANKRD39 VSTM1 TM4SF1 NEXN PIK3IP1 RIC3 RBMS1 SLC30A5 MTA3 CDKN2B TLR4 LAIR2 DOCK4 IFNG TC2N MAPK6 ULBP3 PAK4 CD27 SSH1 DCPH1 QSOX1 MRPL42 FAM3C APOC1 HRH2 TCF7 LILRA5 UTP3 BACH2 PEA15 ENG HYI PRSS57 ZNF169 LRPPRC TIMM21 IL27 NDUFAF6 ITFG1 LDLRAP1 PLEC CA13 ISYNA1 NOP2 GPR84 TUBA1C CXCL1 DDAH2 VPS9D1 S100A12 HOMER3 SATB1 CCL8 HSF2 ULBP2 FOSL1 ATP1B2 RAB32 BEX5 VCAN RBP7 NTPCR FOLR3 IL23A ZNF165 CENPW ZNF385A BTBD7 TRABD2A TRMT1 PFN2 ZNF76 CCAR1 ACSL5 KIR2DL1 TGFB2 THEM4 MIDN RRAD LAMP3 TNFRSF25 AHSP SUCLA2 TRAT1 CEACAM21 FANCM SPPL2A SIRPG MVP HNRNPAB COG2 STX6 GCH1 SERPINB8 ZNF714 HAPSTR1 THEMIS2 ABCG1 NUP107 ZC3H10 TMC8 IFT38 PROCR MAML3 ASCC2 AP5B1 TPSAB1 SPON2 DHRS4L2 C1QA MYO1C APBB1 MANF PARP8 MPHOSPH6 SHROOM1 TRMT10B NPRL2 NLRP1 RETN ST7 CFD SPG21 PEAK3 BAG5 RAMP1 LGALS3BP TESPA1 FCMR CSPP1 CD24 MRPL13 PLEKHB1 NEDD9 SSTR2 KRT18 AZU1 ENO2 CTSB HEBP1 SLC25A46 NAA35 KLRC3 RBP4 TRPT1 LHFPL2 ULBP1 ETV7 B3GNT5 S100A9 TNS1 NOL8 CCRL2 EML2 OXR1 XCL2 PLXDC2 REEP6 TRIB1 MARCHF8 KCNE1 TRIM68 RBBP8 IRF5 PRORP LRMDA EPAS1 TUBB6 FAM216A OLR1 ABCA1 ALCAM POP5 CCDC66 NOL4L HEXB MFSD2B TESC FXYD2 NAIP CFP GARRE1 EXTL3 MPZL3 STMN3 QPCT PTGDS CEBPB MGST2 FLT3LG LRRN3 ETS2 TASP1 LZTFL1 PPIF ZNF551 FKBP5 DNAJB5 P2RY10 CDK10 RUBCNL GPR155 TMIGD2 GPBAR1 C5AR1 S100PBP LYZ ERCC6L2 TCAF2 ZAP70 MAP4K1 VHL TNFSF13 CD68 SCML4 FGR SYK NEURL3 LIG4 NDUFAF4 MYC SEPHS2 TNNI2 CD33 SLC35E3 SLC7A7 ADIRF ANXA5 ATOSB BCL11B HCAR2 ECHDC2 ZNF490 TP53I3 RNF14 S100A2 CCR7 PLEKHF2 SLC37A2 FNDC3B HMGN5 OSBPL3 LARS1 DGKA HACD2 NAGA MALT1 GOLPH3 ASAH1 TTC13 TUBB2A SLC35E4 TP53INP2 ANKRD22 RDH13 NR1D1 DHRS3 DSC2 PLBD1 HPF1 DNAJA3 EPHX2 IL1R2 NSUN3 RABL2A ZC3H6 SLC43A3 LRRC8C IGFBP7 CD180

Column: NIHMS1041539-supplement-Table_E7.xlsx-Table_E7-Unnamed_11
Genes (425): IRF7 MAML3 RAB31 ZNF385A LRMDA SNX20 METTL18 TSGA10 CLIC4 RAB20 CAMK1 TUBB6 FOSL1 ASCC2 CDC20B IRF5 PRKCH THOC2 NRIP3 DENND3 ITK DGKA FAF2 CROT PRKAG2 DRAM1 PAIP1 CDC42EP4 ADM QSOX1 ZNF580 RAB39B MS4A6A TPM1 SEPSECS TUBGCP5 HP MYG1 SERPINE1 GART BCS1L CALD1 CCR4 HSF2 DUSP1 JAM3 NCF2 CRISPLD2 IFI30 CEP85 TLE3 LY9 ANXA5 ALAS1 EVL TNNI2 MT1G ARHGAP15 YPEL3 THRA S100P CD302 SMOX CRTAP TSHZ2 PTGDS PPP5C THEM4 KRTCAP3 SLC44A2 MDC1 MS4A7 CBR3 TRMT13 SH2D1B ZNF280B IL23A RASD1 LCK SDS SGK1 LEF1 PCSK1N BAG3 SYCE1 ANKRD50 FCMR COG2 LTA CHEK2 ENO2 BTBD19 C3AR1 LPCAT2 TXK PAM TTC3 NTSR1 IFT38 BATF2 PARP8 RGL2 ANKRD36 TRAT1 DNAJB11 HAGH PPCDC CD109 AGPAT2 CCL7 IL6R MIX23 GAB2 SLC25A37 GAS7 OSCAR STARD5 RBFA DDRGK1 CD28 CDC42EP2 DHRS4L2 GCDH ANXA2 S100B SETD1A CPPED1 SPINK1 SSTR2 TCF7 NDRG1 FAS CD8B RSBN1 TFPI SAMM50 SH3BP2 SLC2A9 DEFB1 SOCS3 OSM GRAMD2B TP53I3 ZNF346 GPR155 SLC6A6 GFOD1 LINS1 LCOR HOMER3 SERGEF SUSD3 ZFP62 TUBB4B NGDN CAPNS1 SDC2 RETN EPB41 ENTPD7 SCML1 PLXDC2 RBP7 ITFG2 ECHDC2 DTX3 BATF3 CMTR1 FLT1 FGR SLC7A5 FTO MRPS28 RRM2 ZNF530 MTHFD1 GLIPR2 CEP76 FBXO38 BASP1 MS4A4A CSPP1 IER3 ARRDC2 CCRL2 MAPRE3 DDX47 HSPA1A SMCO4 TUBA1C BPI TBC1D1 LGALS2 THUMPD1 MBD1 DHX38 LRRN3 GLYR1 TNFRSF25 IFIT5 DEMA1 REEP4 HAVCR2 MMS19 VMO1 NQO2 S100A2 ETV5 P2RY10 CISH PITPNC1 FILIP1L IL1RAP CEACAM21 KNOP1 NOL9 PLPPR2 BEND5 ATF7IP GPATCH1 HBM CXCL1 TPM2 SMARCC1 DDHD2 HNMT ESCO1 PDCD2L BIN1 MRS2 CD33 RPAP1 TGFBI TICAM1 TRNT1 ITPA ASGR2 MNAT1 ARL4C TRMU FGD3 ZC3H7A CCL28 DOCK7 PRKAR1B CCL8 DCUN1D5 DDX1 CCR6 DHRS3 MPZL3 LILRA5 CPEB4 LGALS3BP SLFN11 ANKRD22 EXTL3 BEX1 STK40 MAL FES DUSP18 ABCG1 GATA3 TMEM243 LYZ LAYN CAPG SCAF1 CLEC16A SLC35E4 TNFAIP6 ADGRG1 TREM1 BEX2 ZNF33A VASP FXYD7 ZEB1 PTPRK RUNX1 AKR1C1 WRN HEXB TRIP10 TRMT10C DUT BST2 NAGA KIR3DL1 ZNF211 LIMK2 ETS1 MPHOSPH6 ZNF331 PPM1K SMIM14 CYB5R1 DMXL2 SMC4 GPR171 SLC35B2 CFAP36 TRIM16 SPI1 PHLDB3 XCL2 ATP2B4 SYK FABP5 ADAM15 CSTA GNA15 SLC22A4 OFD1 OLR1 HAAO MMP19 LAIR2 GPX3 SHROOM1 CNOT6L EPHX2 SEC14L2 GIMAP7 OSBPL5 GIMAP6 PROK2 PDLIM7 FAM110A ADAP2 PPP1R18 DESI2 POLD3 CD300E BEX5 HLA-DQA2 SLC35B3 PAPSS2 TLR4 TRAPPC14 PHF3 RNF130 TRIB1 GPR84 CEP70 CFD MSRB1 GALT SERPINB8 KLRC3 GTF2H5 LTB TSR1 PML ELP5 VCAN TIMM29 PLEKHB1 EMP1 CNOT3 DDX60L CD300C RSAD2 TESPA1 RAB13 ALDH6A1 DIPK1A FOLR3 BET1L PLEKHO2 SECTM1 SLC7A7 STMN3 TUBB3 IL1R2 TCN2 ANP32E ZCCHC7 ZNF761 DPP4 RBM11 STX3 NRM CAVIN3 H1-3 NPL FLT3LG CAMK4 KIFAP3 NEDD9 ZNF83 KRT18 C17orf75 NLRP12 TPSAB1 TNF GPATCH2L FCGR1A SULT1A1 TMEM63A TUBE1 LILRB2 KIR2DL1 LDLRAP1 IFNG ZNF587 RAMP1 PFKFB4 KLHL9 RNASE1 ACTA2 NDUFAF4 MLLT3 PNPT1 PLA2G15 TNFRSF1A ATP1B2 RRAGD PPIL1 TNFRSF4 VAT1 ADD3 ZNF789 ABLIM1

Column: NIHMS1041539-supplement-Table_E8.docx-0-Interferon_signature_genes
Genes (10): IFI27 IFI6 MX1 IFIT1 OAS1 ISG15 IFI44 IFIT2 IFIT3 IFI44L
